Paper: PMC9339715
Gene lists read by software from the paper's tables and supplementary files (Rummagene). Names were converted to human gene symbols, whatever the organism studied; row order is not kept.

Column: Data_Sheet_1.docx-1-Gene
Caption: information for all the aggregated statistical datasets used in this study are listed in **Supplementary Table 1**  Click here for additional data file
Genes (19): ADD1, APOE, BARHL2, BCL11A, CARMIL1, CHST10, DNAJC1, DPP6, DPYD, JMJD1C, LRRN2, LTA, MAD1L1, NEGR1, NPC1, PTPRF, SIPA1L1, SUPT4H1, WSCD2
